Paper: PMC6415347
Gene lists read by software from the paper's tables and supplementary files (Rummagene). Names were converted to human gene symbols, whatever the organism studied; row order is not kept.

Column: 12916_2019_1292_MOESM4_ESM.xlsx-Sheet1-Supplementary_Table_S2_K-means_clustering_of_differentially_expressed_genes_between_low_and_high-_episode_children
Caption: We used k-means clustering to identify four gene expression clusters (Fig. 1d; Additional file **4**)  Table S2. k-means clustering of differentially expressed genes between low- and high-episode children. (XLSX 10 kb)
Genes (24): ITGB4, HBZ, BTN3A3, HBG1, SIGLEC6, ATF3, COL13A1, A4GALT, SOX5, SMTNL1, DEFA1, CFAP45, SOX13, ZNF365, NCKAP1, PRDM16, DEFA1B, MYRF, ANKRD22, ARL4D, NSF, CHSY3, ETV7, SDC3

Column: 12916_2019_1292_MOESM4_ESM.xlsx-Sheet1-Unnamed_2
Genes (30): ETV7, HLA-DQB1, NCKAP1, CFAP45, HLA-DRB4, LILRB3, A4GALT, HLA-DQA1, SDC3, ATF3, DEFA1B, CHSY3, TAP1, HBZ, ITGB4, NSF, SOX5, COL13A1, ARL4D, SIGLEC6, PDCD1, DEFA1, SOX13, ANKRD22, MYRF, BTN3A3, HBG1, ZNF365, PRDM16, SMTNL1

Column: 12916_2019_1292_MOESM10_ESM.xlsx-overlap-2-Unnamed_1
Caption: changes in larger subsets, we limited the analysis to the populations that accounted for **10**  Table S4. Results of GSEA analysis of CD8+ T cell deconvolution signature associated with high-episode children. (XLSX 13 kb)
Genes (23): CD8B, VPREB3, IL12RB2, SLAMF8, CD40, RRP9, LAG3, LCK, CD3E, CXCL9, APOL3, TNFAIP6, SIT1, RCAN3, ICA1, CD8A, UBASH3A, AIM2, EPHA1, GZMA, LAT, GPR18, CXCR5
